Paper: PMC11058697
Source: Rummagene, which extracts columns of genes from supplementary tables. Genes are given as human symbols even where the study used another organism, and not in the table's order.

Column: CAM4-13-e7187-s003.xlsx-Sheet1-Primers
Genes (28): ATAD2 BLM CDK1 CHEK1 DTL E2F1 E2F8 EXO1 FANCD2 GAPDH KIF23 MCM3 MCM4 MCM5 MCM6 MCM7 NDC80 PCNA POLD3 PRKDC RFC4 RPS18 RPS20 SPC25 TBP TK1 TUBA1B UBE2T

Column: CAM4-13-e7187-s012.xlsx-Sheet1-Genes_found_in_ChiP-seq_dataset_and_co-expressed_with_E2F1_in_PDAC_organized_by_pathways_and_classified_by_significance
Genes (281): ACD ANAPC11 ANAPC15 ANAPC2 ANAPC5 ARPP19 ATM AURKA AURKB BABAM1 BIRC5 BLM BORA BRCA1 BRCA2 BRIP1 BUB1 BUB1B BUB3 CCNA2 CCNB1 CCND3 CCNE1 CCNE2 CCNH CDC20 CDC23 CDC25A CDC25B CDC26 CDC45 CDC6 CDC7 CDCA5 CDCA8 CDK1 CDK11A CDK11B CDK2 CDK4 CDK5RAP2 CDKN2D CDT1 CENPA CENPE CENPF CENPH CENPI CENPK CENPL CENPM CENPN CENPO CENPP CENPQ CENPW CEP135 CEP152 CEP41 CEP57 CEP63 CEP76 CEP78 CHEK1 CHMP4B CHTF18 CHTF8 CKAP5 CKS1B CLSPN CNTRL CSNK2B CTDNEP1 DBF4 DSCC1 DSN1 E2F2 EMD ESCO2 ESPL1 EXO1 FBXL18 FBXO5 FEN1 FOXM1 GINS1 GINS2 GINS3 GINS4 GMNN GORASP2 GTSE1 HAUS2 HAUS3 HAUS4 HAUS5 HAUS8 HERC2 HJURP HSP90AA1 INCENP ITGB3BP KIF23 KIF2A KIF2C KNTC1 KPNB1 LBR LEMD3 LIG1 LIN9 LMNB1 MAD2L1 MCM10 MCM2 MCM3 MCM4 MCM5 MCM6 MCM7 MCM8 MDM2 MIS18A MIS18BP1 MLH1 MND1 MYBL2 MYC MZT1 MZT2A MZT2B NBN NCAPD2 NCAPD3 NCAPG NCAPH NCAPH2 NDC80 NEK2 NPM1 NSL1 NUDC NUF2 NUP107 NUP133 NUP153 NUP155 NUP160 NUP188 NUP210 NUP37 NUP50 NUP54 NUP62 NUP85 NUP88 OIP5 ORC1 ORC2 ORC3 PCNA PCNT PDS5A PHF20 PIAS4 PKMYT1 PLK1 PLK4 PMF1 POLA1 POLA2 POLD1 POLD2 POLD3 POLE POLE2 POLE3 POLE4 POLR2A POLR2I POLR2K PRIM1 PRIM2 PSMA1 PSMA3 PSMA5 PSMA6 PSMB2 PSMB9 PSMC3 PSMC3IP PSMC4 PSMD11 PSMD2 PSMD3 PSMD7 PSMD8 PSME2 PSMF1 PTTG1 RAB1A RAB1B RAB8A RAD21 RAD51 RAD51C RAD54L RAD9A RAN RB1 RBBP4 RBBP8 RCC1 RFC1 RFC2 RFC3 RFC4 RFC5 RHNO1 RMI1 RMI2 RNF168 RPA1 RPA2 RPN1 RRM2 SEH1L SFI1 SKA2 SKP2 SMC1A SMC2 SMC3 SMC4 SMG1 SPC24 SPC25 SPDL1 SSNA1 STAG1 SUMO1 SYNE2 TBCB TERF1 TERF2 TFDP1 TINF2 TK1 TMEM107 TMEM208 TMPO TOP2A TOPBP1 TP53 TP53BP1 TPR TPX2 TUBA1B TUBA1C TUBB TUBB4B TUBG1 TUBGCP3 TYMS UBA52 UBB UBC UBE2C UBE2I UBE2N UBE2S VRK1 WEE1 WRAP53 XPO1 YWHAE YWHAQ YWHAZ ZW10 ZWILCH ZWINT

Column: CAM4-13-e7187-s012.xlsx-Sheet1-Unnamed_1
Genes (162): ACD ACP1 ANAPC11 ANAPC15 ANAPC2 ANAPC5 ATF4 ATF5 ATM ATP6V0B BRCA1 CALR CAP1 CAPZA1 CBX6 CCNA2 CCNE1 CCNE2 CDC23 CDC26 CDK2 CDK4 CDKN2D CEBPG COX14 COX20 COX5A COX8A COXFA4 CRTC1 CSNK2B CSRP1 CUL3 CYCS DCTN5 DDX11 DEPDC5 DNAJA1 DNAJB11 DPP3 E2F2 EED EIF2AK3 EIF2S2 EIF2S3 EXOSC2 EXOSC3 EXOSC5 EXOSC6 EXOSC8 EXOSC9 EZH2 FAU GCLM HDAC6 HIF1A HMGA1 HMOX2 HSP90AA1 HSPA14 HSPA8 HSPA9 KEAP1 KHSRP KLHDC3 LMNB1 MDM2 MRPL18 MYC NBN NFYC NUP107 NUP133 NUP153 NUP155 NUP160 NUP188 NUP210 NUP37 NUP50 NUP54 NUP62 NUP85 NUP88 P4HB PARN PC PSMA1 PSMA3 PSMA5 PSMA6 PSMB2 PSMB9 PSMC3 PSMC4 PSMD11 PSMD2 PSMD3 PSMD7 PSMD8 PSME2 PSMF1 PTGES3 RB1 RBBP4 RHEB RPA1 RPA2 RPL13A RPL21 RPL22L1 RPL23A RPL27 RPL3 RPL4 RPLP0 RPLP2 RPN1 RPS11 RPS12 RPS13 RPS14 RPS15 RPS15A RPS16 RPS19 RPS2 RPS20 RPS29 RPS3 RPS3A RPS8 RPSA RRP1 SCO2 SEH1L SERP1 SHC1 SKP2 SMG1 SUZ12 TALDO1 TATDN2 TERF1 TERF2 TFDP1 TINF2 TMEM208 TP53 TPR TUBA1B TUBA1C TUBB4B UBA52 UBB UBC UBE2C UBE2D3 UBE2S VHL XPO1 YWHAE

Column: CAM4-13-e7187-s012.xlsx-Sheet1-Unnamed_2
Genes (32): ACTB ACTL6A ASH2L CDK4 DR1 EED ELP4 ELP5 ELP6 EZH2 HAT1 HDAC2 KDM1A MSL2 NSL1 PBRM1 PHF20 PRMT6 PRMT7 RBBP4 RPS2 SAP30 SMARCA4 SMARCC1 SMARCC2 SUV39H1 SUV39H2 SUZ12 TADA1 TAF12 TAF15 YEATS4

Column: CAM4-13-e7187-s012.xlsx-Sheet1-Unnamed_3
Genes (81): ACTB APH1A ARHGAP35 ARPC1A ARPC5 CAP1 CFL1 CLTA CSNK2B CYP51A1 EIF4A3 FAU HDAC2 HSP90AA1 HSPA8 KIF4A LHX2 LIMK2 MAGOH MAGOHB MYH9 MYO9B NCBP1 PABPC1 PAK1 PSMA1 PSMA3 PSMA5 PSMA6 PSMB2 PSMB9 PSMC3 PSMC4 PSMD11 PSMD2 PSMD3 PSMD7 PSMD8 PSME2 PSMF1 RAC1 RANBP9 RBM8A RNPS1 RPL13A RPL21 RPL22L1 RPL23A RPL27 RPL3 RPL4 RPLP0 RPLP2 RPN1 RPS11 RPS12 RPS13 RPS14 RPS15 RPS15A RPS16 RPS19 RPS2 RPS20 RPS29 RPS3 RPS3A RPS8 RPSA RRP1 SHC1 SIAH2 SMARCA4 STK4 TUBA1B TUBA1C TUBB4B UBA52 UBB UBC UPF3B

Column: CAM4-13-e7187-s012.xlsx-Sheet1-Unnamed_4
Genes (205): ANAPC11 ANAPC15 ANAPC2 ANAPC5 AP1M1 ATM ATP1B3 BLM BRCA1 BRCA2 BRIP1 CALR CCND3 CCNE1 CCNE2 CCNH CCNT1 CDC23 CDC26 CDK2 CDK4 CHMP4B CLTA CNBP CPSF4 CUL3 DERL1 DERL2 DNMT1 DPH6 DUT E2F2 EED EXO1 EZH2 FAU FEN1 G3BP2 GANAB GEMIN4 GEMIN5 GTF2H3 HDAC2 HMGA1 HNRNPA1 HNRNPK HSP90AA1 IMPDH2 KDM1A KEAP1 KPNA2 KPNB1 LIG1 MLH1 MSH2 MSH6 NBN NCBP1 NEIL3 NELFA NELFE NPM1 NUP107 NUP133 NUP153 NUP155 NUP160 NUP188 NUP210 NUP37 NUP50 NUP54 NUP62 NUP85 NUP88 OGG1 PABPN1 PARP1 PMS1 POLA1 POLA2 POLR2A POLR2I POLR2K PPIA PPIG PPIH PRIM1 PRIM2 PRKCSH PSIP1 PSMA1 PSMA3 PSMA5 PSMA6 PSMB2 PSMB9 PSMC3 PSMC4 PSMD11 PSMD2 PSMD3 PSMD7 PSMD8 PSME2 PSMF1 PTGES3 RAC1 RAD51 RAD51AP1 RAD51C RAD54L RAD9A RAN RANBP1 RB1 RBBP4 RBBP8 RCC1 RFC2 RFC3 RFC4 RFC5 RHNO1 RIPK2 RMI1 RMI2 RPA1 RPA2 RPL13A RPL21 RPL22L1 RPL23A RPL27 RPL3 RPL4 RPLP0 RPLP2 RPN1 RPS11 RPS12 RPS13 RPS14 RPS15 RPS15A RPS16 RPS19 RPS2 RPS20 RPS29 RPS3 RPS3A RPS8 RPSA RRP1 SAP30 SEH1L SKP2 SMG1 SNRPB SNRPD1 SNRPD2 SNRPD3 SNRPE SNRPF SNRPG SRPK1 SSRP1 STT3A SUMO1 SUPT16H SUZ12 TAF11 TAF12 TAF15 TAF3 TAF5 TFDP1 TMEM208 TOPBP1 TPR TRIM28 TUBA1B TUBA1C TUBB TUBB4B TUFM UBA52 UBB UBC UBE2C UBE2I UBE2N UBE2S UVRAG VHL VPS18 VPS4B XPO1 XRCC2 XRCC5 YWHAE YWHAQ YWHAZ ZCRB1

Column: CAM4-13-e7187-s012.xlsx-Sheet1-Unnamed_5
Genes (119): ACD ACTB ACTL6A ASCC3 ATM BABAM1 BAZ1B BLM BRCA1 BRCA2 BRIP1 CCNA2 CCNH CDK2 CHEK1 CLSPN COPS3 COPS6 COPS8 DCLRE1B DCLRE1C DDB2 DTL EME1 EXO1 FAN1 FANCA FANCB FANCD2 FANCE FANCG FANCI FANCL FEN1 GTF2H3 HAUS3 HERC2 HMGN2 INO80C ISY1 KPNA2 LIG1 MBD4 MLH1 MSH2 MSH6 NBN NEIL3 OGG1 PARP1 PARP2 PCNA PIAS4 PMS1 PNKP POLD1 POLD2 POLD3 POLE POLE2 POLE3 POLE4 POLQ POLR2A POLR2I POLR2K PPIA PPP5C PRKDC PRPF19 RAD18 RAD23A RAD51 RAD51AP1 RAD51C RAD9A RBBP8 RFC1 RFC2 RFC3 RFC4 RFC5 RHNO1 RIF1 RMI1 RMI2 RNF168 RNF4 RPA1 RPA2 SMG1 SUMO1 SUMO2 TDG TDP1 TERF1 TERF2 TFPT TIMELESS TINF2 TIPIN TOPBP1 TP53 TP53BP1 UBA52 UBB UBC UBE2C UBE2I UBE2N UBE2T UNG USP1 USP45 XPC XRCC1 XRCC2 XRCC3 XRCC5

Column: CAM4-13-e7187-s012.xlsx-Sheet1-Unnamed_6
Genes (76): ANAPC11 ANAPC15 ANAPC2 ANAPC5 CCNA2 CCNE1 CCNE2 CDC23 CDC26 CDC45 CDC6 CDC7 CDK2 CDT1 DBF4 FEN1 GINS1 GINS2 GINS3 GINS4 GMNN KPNB1 LIG1 MCM10 MCM2 MCM3 MCM4 MCM5 MCM6 MCM7 MCM8 ORC1 ORC2 ORC3 PCNA POLA1 POLA2 POLD1 POLD2 POLD3 POLE POLE2 POLE3 POLE4 PRIM1 PRIM2 PSMA1 PSMA3 PSMA5 PSMA6 PSMB2 PSMB9 PSMC3 PSMC4 PSMD11 PSMD2 PSMD3 PSMD7 PSMD8 PSME2 PSMF1 RFC1 RFC2 RFC3 RFC4 RFC5 RPA1 RPA2 RPN1 SKP2 TMEM208 UBA52 UBB UBC UBE2C UBE2S

Column: CAM4-13-e7187-s012.xlsx-Sheet1-Unnamed_7
Genes (219): ACTB ACTL6A ALYREF ASH2L ATM AURKA AURKB BAZ1B BDP1 BIRC5 BLM BRCA1 BRD2 BRIP1 CASP2 CBX3 CBX5 CBX6 CCNA2 CCNB1 CCND3 CCNE1 CCNE2 CCNH CCNT1 CDC7 CDC73 CDK1 CDK2 CDK4 CHEK1 CHTOP CNOT1 CNOT10 CNOT8 COX14 COX20 COX5A COX8A COXFA4 CPSF3 CPSF4 CPSF7 CSNK2B CSTF1 CSTF2T CSTF3 CYCS DDB2 DDX39A DDX39B DEK DNMT1 DR1 E2F2 E2F7 E2F8 EAF2 EED EIF4A3 EXO1 EZH2 FANCD2 FANCI FBXW7 GTF2H3 GTF3A GTF3C5 HDAC2 HDAC6 HSP90AA1 ING2 IWS1 KCNAB2 L3MBTL2 MAGOH MAGOHB MBD2 MDM2 MLH1 MSH2 MTF2 MYBL1 MYC NBN NCBP1 NELFA NELFE NPM1 NSL1 NUDT21 NUP107 NUP133 NUP153 NUP155 NUP160 NUP188 NUP210 NUP37 NUP50 NUP54 NUP62 NUP85 NUP88 PABPN1 PAF1 PBRM1 PC PCGF6 PCNA PHF20 PIN1 PMAIP1 PMS1 POLR1E POLR2A POLR2I POLR2K POLR3E POLR3G POLR3K PRMT6 PSIP1 PSMA1 PSMA3 PSMA5 PSMA6 PSMB2 PSMB9 PSMC3 PSMC4 PSMD11 PSMD2 PSMD3 PSMD7 PSMD8 PSME2 PSMF1 RAD51 RAD9A RAN RB1 RBBP4 RBBP8 RBM14 RBM8A RFC2 RFC3 RFC4 RFC5 RHEB RHNO1 RMI1 RMI2 RNF34 RNPS1 RPA1 RPA2 RPN1 RRM2 SAP30 SAP30BP SCO2 SEH1L SKIC8 SKP2 SLBP SMARCA4 SMARCC1 SMARCC2 SMG1 SNRPB SNRPD3 SNRPE SNRPF SNRPG SRRM1 SRSF1 SRSF11 SRSF2 SRSF3 SRSF4 SRSF5 SRSF6 SRSF7 SSRP1 SUPT16H SUPT6H SUV39H1 SUZ12 TAF11 TAF12 TAF15 TAF1B TAF3 TAF5 TCF3 TDG TFDP1 THOC1 THOC2 THOC3 THOC6 TOPBP1 TP53 TPR TPX2 TRIAP1 TSN TTF1 UBA52 UBB UBC UPF3B WDR33 XPO5 YWHAE YWHAQ YWHAZ

Column: CAM4-13-e7187-s012.xlsx-Sheet1-Unnamed_8
Genes (89): ABCE1 ACP1 ACTR1B AIP AP1M1 BOLA2B CALM1 CALR CAP1 CAPZA1 CENPE CFL1 CLTA DCTN5 EIF4A1 EIF4A3 HMGB1 HNRNPA2B1 HNRNPDL HNRNPF HSPA9 IKBIP KIF11 KIF15 KIF22 KIF23 KIF2A KIF2C KIF4A KPNA2 KPNB1 LMNB1 LRRC14 MALT1 NFKBIB NUP107 NUP133 NUP153 NUP155 NUP160 NUP188 NUP210 NUP37 NUP50 NUP54 NUP62 NUP85 NUP88 P4HB PAK1 PIN1 PPIA PPP3R1 PSMA1 PSMA3 PSMA5 PSMA6 PSMB2 PSMB9 PSMC3 PSMC4 PSMD11 PSMD2 PSMD3 PSMD7 PSMD8 PSME2 PSMF1 RACGAP1 RIPK2 RPLP0 RPN1 SEC61A1 SEH1L SNAP23 TALDO1 TCP1 TIFA TP53 TPR TUBA1B TUBA1C TUBB4B UBA52 UBB UBC UBE2C UBE2D3 UBE2N

Column: CAM4-13-e7187-s012.xlsx-Sheet1-Unnamed_9
Genes (97): ACO2 ACP1 AHCY AIMP2 AMD1 COA1 COX14 COX20 COX5A COX8A COXFA4 CYCS EEF1E1 ELP6 ETFA FAU GLO1 IDH2 L2HGDH LDHA MPC2 NDUFA11 NDUFA13 NDUFA6 NDUFAF3 NDUFAF6 NDUFB6 NDUFS1 NDUFS3 NDUFV1 NDUFV2 NUP107 NUP133 NUP153 NUP155 NUP160 NUP188 NUP210 NUP37 NUP50 NUP54 NUP62 NUP85 NUP88 OAZ1 PSMA1 PSMA3 PSMA5 PSMA6 PSMB2 PSMB9 PSMC3 PSMC4 PSMD11 PSMD2 PSMD3 PSMD7 PSMD8 PSME2 PSMF1 RPL13A RPL21 RPL22L1 RPL23A RPL27 RPL3 RPL4 RPLP0 RPLP2 RPN1 RPS11 RPS12 RPS13 RPS14 RPS15 RPS15A RPS16 RPS19 RPS2 RPS20 RPS29 RPS3 RPS3A RPS8 RPSA RRP1 SCO2 SEH1L SLC16A1 SUCLG1 TMEM126B TPR UBA52 UBB UBC UCP2 UQCRC1

Column: CAM4-13-e7187-s012.xlsx-Sheet1-Unnamed_10
Genes (284): ACP1 ACTB ACTL6A ADRM1 AIMP2 AIP ALG5 ALG8 AMFR APH1A ARRB2 ASXL1 AURKA AURKB BABAM1 BIRC5 BLM BRCA1 BRIP1 C1GALT1 CALM1 CALR CAP1 CAPZA1 CBX5 CCNA2 CCNE1 CCNE2 CCNF CCT2 CCT6A CCT8 CDC20 CDC25A CDC73 CDCA8 CDK1 CLSPN COG4 COMMD3 COMMD4 COPS3 COPS6 COPS8 CSNK2B CUL3 DARS2 DCAF6 DCTN5 DDB2 DERL1 DERL2 DHDDS DHPS DNMT1 DOLPP1 DPH3 DPH6 DPM1 DPM2 DPP3 DTL EEF1B2 EEF1E1 EEF1G EIF2B1 EIF2S2 EIF2S3 EIF3A EIF3B EIF3D EIF3F EIF3K EIF4A1 FARSB FAU FBXL18 FBXO21 FBXW5 FBXW7 GANAB GBA1 GGA2 GNB1L GNB2 GNPNAT1 HDAC2 HERC2 HIF1A HLTF HNRNPC HNRNPK HSPA8 ICMT INCENP ING2 INO80C KDELR2 KEAP1 L3MBTL2 LMAN2 LRR1 MDM2 METTL21A MLEC MPDU1 MRPL13 MRPL15 MRPL17 MRPL18 MRPL24 MRPL27 MRPL34 MRPL37 MRPL42 MRPL46 MRPL50 MRPL51 MRPL55 MRPS11 MRPS16 MRPS18B MRPS21 MRPS23 MRPS27 MYC NEURL2 NOP58 NPM1 NSMCE2 NUCB1 NUP107 NUP133 NUP153 NUP155 NUP160 NUP188 NUP210 NUP37 NUP50 NUP54 NUP62 NUP85 NUP88 OXA1L P4HB PABPC1 PAF1 PARK7 PARP1 PCNA PDCL PIAS4 PIGU PIGW PIGX PMM1 PRKCSH PRKDC PSMA1 PSMA3 PSMA5 PSMA6 PSMB2 PSMB9 PSMC3 PSMC4 PSMD11 PSMD2 PSMD3 PSMD7 PSMD8 PSME2 PSMF1 PTP4A2 PUM2 RAB11B RAB1A RAB1B RAB5C RAB8A RAD18 RAD21 RAD23A RFT1 RIPK2 RNF139 RNF168 RNF40 RPA1 RPL13A RPL21 RPL22L1 RPL23A RPL27 RPL3 RPL4 RPLP0 RPLP2 RPN1 RPS11 RPS12 RPS13 RPS14 RPS15 RPS15A RPS16 RPS19 RPS2 RPS20 RPS29 RPS3 RPS3A RPS8 RPSA RRP1 SAE1 SAFB SEC11A SEC22A SEC61A1 SEH1L SIAH2 SKIC8 SKP2 SMC1A SMC3 SMC5 SMC6 SPC25 SPCS2 SPCS3 SRP68 SRP9 SSR3 STAG1 STT3A SUMO1 SUMO2 SUZ12 TBCB TCP1 TDG TECR TFPT TMED9 TMEM170A TMEM208 TNKS2 TOP1 TOP2A TP53 TP53BP1 TPGS2 TPR TRAPPC3 TRIM28 TTF1 TUBA1B TUBA1C TUBB4B TUFM UBA2 UBA52 UBB UBC UBE2C UBE2D3 UBE2I UBE2N UBE2R2 UBE2S UBE2T UCHL5 UHRF2 USP37 USP4 USP48 VDAC3 VHL WARS2 WRAP53 XPC XRN2

Column: CAM4-13-e7187-s012.xlsx-Sheet1-Unnamed_11
Genes (239): ACTB ALYREF BCAS2 BUD13 CCAR1 CCNH CDC5L CHERP CHTOP CNOT1 CNOT10 CNOT8 CPSF3 CPSF4 CPSF7 CSTF1 CSTF2T CSTF3 DCPS DDX23 DDX39A DDX39B DDX41 DDX46 DHX15 DHX9 EDC3 EIF4A1 EIF4A3 ELAVL1 ERI1 EXOSC2 EXOSC3 EXOSC5 EXOSC6 EXOSC8 EXOSC9 FAU FBL FUS GEMIN4 GEMIN5 GLE1 GNL3 GTF2H3 GTPBP3 HBS1L HNRNPA1 HNRNPA2B1 HNRNPA3 HNRNPC HNRNPD HNRNPF HNRNPH1 HNRNPK HNRNPL HNRNPR HNRNPU HSPA8 IMP3 ISG20L2 ISY1 KHSRP KRR1 LAGE3 LAS1L LSM2 LSM3 LSM4 LSM5 LSM7 MAGOH MAGOHB METTL1 MFAP1 MPHOSPH6 MYC NCBP1 NOC4L NOP14 NOP58 NUCLEOLIN NUDT21 NUP107 NUP133 NUP153 NUP155 NUP160 NUP188 NUP210 NUP37 NUP50 NUP54 NUP62 NUP85 NUP88 NXT1 PABPC1 PABPN1 PARN PATL1 PELP1 PHF5A PNN POLR2A POLR2I POLR2K POP7 PPIA PPIG PPIH PPIL3 PPIL4 PPP1R8 PRPF19 PRPF31 PRPF38A PRPF4 PRPF40A PSMA1 PSMA3 PSMA5 PSMA6 PSMB2 PSMB9 PSMC3 PSMC4 PSMD11 PSMD2 PSMD3 PSMD7 PSMD8 PSME2 PSMF1 PTBP1 PUF60 PUS1 QTRT1 RAN RBM17 RBM23 RBM42 RBM8A RBMX RCL1 RNPS1 RPL13A RPL21 RPL22L1 RPL23A RPL27 RPL3 RPL4 RPLP0 RPLP2 RPN1 RPP30 RPS11 RPS12 RPS13 RPS14 RPS15 RPS15A RPS16 RPS19 RPS2 RPS20 RPS29 RPS3 RPS3A RPS8 RPSA RRP1 RRP7A SART1 SCO2 SDE2 SEH1L SF3A2 SF3A3 SF3B2 SF3B3 SF3B4 SKIC8 SLBP SMG1 SMG9 SMU1 SNRNP200 SNRNP25 SNRNP40 SNRNP70 SNRPA SNRPB SNRPC SNRPD1 SNRPD2 SNRPD3 SNRPE SNRPF SNRPG SRRM1 SRRM2 SRRT SRSF1 SRSF10 SRSF11 SRSF2 SRSF3 SRSF4 SRSF5 SRSF6 SRSF7 TCERG1 TFB1M THOC1 THOC2 THOC3 THOC6 TPR TRA2B TRMT6 TSEN15 TSLIG1 TSR1 TXNL4A U2SURP UBA52 UBB UBC UPF3B USP39 WBP11 WDR33 WDR4 XPO1 XRN2 YWHAZ ZCRB1

Column: CAM4-13-e7187-s012.xlsx-Sheet1-Unnamed_12
Genes (35): CDK1 CDK5RAP2 CEP135 CEP152 CEP41 CEP57 CEP63 CEP76 CEP78 CEP89 CHCHD3 CKAP5 CNTRL HAUS2 HAUS3 HAUS4 HAUS5 HAUS8 HSP90AA1 HSPA9 IMMT IQCB1 NEK2 PCNT PLK1 PLK4 RAB8A SCLT1 SFI1 SSNA1 TCTN2 TUBB TUBB4B TUBG1 YWHAE

Column: CAM4-13-e7187-s012.xlsx-Sheet1-Unnamed_13
Genes (40): APPL1 CASP3 CASP7 CDC37 CHMP4B CLSPN CYCS DIABLO HMGB1 HMGB2 HSP90AA1 KPNB1 LMNB1 OPA1 PMAIP1 PPP3R1 PSMA1 PSMA3 PSMA5 PSMA6 PSMB2 PSMB9 PSMC3 PSMC4 PSMD11 PSMD2 PSMD3 PSMD7 PSMD8 PSME2 PSMF1 RPN1 TFDP1 TP53 UBA52 UBB UBC YWHAE YWHAQ YWHAZ

Column: CAM4-13-e7187-s012.xlsx-Sheet1-Unnamed_14
Genes (26): ACO2 BAG6 CHCHD2 CHCHD3 CHCHD4 COQ2 DPY19L4 EMD HACL1 HSCB HSPA9 HSPD1 PAF1 PEX3 PXMP2 SERP1 SGTA SLC25A17 TIMM10 TIMM23 TIMM44 TOMM5 UBA52 UBB UBC UBE2D3

Column: CAM4-13-e7187-s012.xlsx-Sheet1-Unnamed_15
Genes (192): ACTB ANKFY1 ANLN APH1A ARHGAP11A ARHGAP33 ARHGAP35 ARHGEF39 ARPC1A ARPC5 ARRB2 ASH2L ATP2A2 AURKB BIRC5 BUB1 BUB1B BUB3 CALM1 CBX6 CCDC88A CCND3 CCNE1 CCT2 CCT6A CDC20 CDC37 CDC73 CDCA8 CDK1 CENPA CENPE CENPF CENPH CENPI CENPK CENPL CENPM CENPN CENPO CENPP CENPQ CFL1 CIT CKAP5 CLTA CPSF7 CSNK2B CUL3 DDX39B DEPDC1B DERL1 DERL2 DIAPH1 DIAPH3 DLGAP5 DSN1 DVL3 ECT2 EED EMD ESYT1 EZH2 FBXW7 GNB1L GNB2 HDAC2 HDAC6 HIF1A HINT2 HMOX2 HNRNPA1 HNRNPC HNRNPF HNRNPH1 HSP90AA1 HSPE1 IFT122 INCENP IQGAP3 ITGB3BP KDM1A KIF14 KIF2A KIF2C KLHL12 KNTC1 LBR LEMD3 LIMK2 LMNB1 MAD2L1 MTR MYC MYH9 MYO19 MYO9B NCBP1 NDC80 NDUFS3 NET1 NF2 NSL1 NUDC NUF2 NUP107 NUP133 NUP160 NUP37 NUP85 P4HB PAK1 PC PICALM PIN1 PLK1 PMF1 POLR2A POLR2I POLR2K PPP3R1 PRC1 PSMA1 PSMA3 PSMA5 PSMA6 PSMB2 PSMB9 PSMC3 PSMC4 PSMD11 PSMD2 PSMD3 PSMD7 PSMD8 PSME2 PSMF1 PTBP1 PTK2B RAC1 RACGAP1 RALBP1 RBBP4 RBBP6 RBMX RHEB RHOBTB2 RHOT2 RPN1 SCRIB SEH1L SHMT2 SKA2 SLC1A5 SMARCA4 SNAP23 SPC24 SPC25 SPDL1 SRRM1 STK4 SUZ12 TACC3 TBCB TCF3 TFDP1 TFRC TIAL1 TMPO TNKS2 TOR3A TP53 TPM3 TRA2B TUBA1B TUBA1C TUBB4B UBA52 UBB UBC UBXN11 VAPB VHL VPS29 WASF2 XPO1 YWHAE YWHAQ YWHAZ ZW10 ZWILCH ZWINT

Column: CAM4-13-e7187-s012.xlsx-Sheet1-Unnamed_16
Genes (25): DERL1 DERL2 DPH6 EIF2S2 EIF2S3 PEX3 PSMA1 PSMA3 PSMA5 PSMA6 PSMB2 PSMB9 PSMC3 PSMC4 PSMD11 PSMD2 PSMD3 PSMD7 PSMD8 PSME2 PSMF1 RPN1 UBA52 UBB UBC

Column: CAM4-13-e7187-s005.xlsx-Sheet1-Genes_found_in_ChiP-seq_dataset_and_co-expressed_with_E2F8_in_PDAC_organized_by_pathways_and_classified_by_significance
Genes (29): BRIP1 CDC6 CENPH CENPM CHEK1 E2F1 E2F2 EXO1 FEN1 GINS2 GMNN HAUS5 ITGB3BP MCM10 MCM2 MCM3 MCM4 MCM5 MCM6 MCM7 NUP155 PCNA POLD3 RFC2 RFC3 RFC4 SPC25 TK1 TOPBP1

Column: CAM4-13-e7187-s005.xlsx-Sheet1-Unnamed_1
Genes (13): COX8A E2F1 E2F2 EZH2 MRPL18 NUP155 RPL27 RPL32 RPL37 RPLP2 RPS18 RPS20 RPS7

Column: CAM4-13-e7187-s005.xlsx-Sheet1-Unnamed_2
Genes (6): E2F1 RPL27 RPL37 RPLP2 RPS18 RPS7

Column: CAM4-13-e7187-s005.xlsx-Sheet1-Unnamed_3
Genes (27): BRIP1 DNMT1 E2F1 E2F2 EXO1 EZH2 FEN1 HMGB1 MPDU1 MSH6 NUP155 RAD51AP1 RANBP1 RFC2 RFC3 RFC4 RPL27 RPL32 RPL37 RPLP2 RPS18 RPS20 RPS7 SNRPB SNRPE TOPBP1 XRCC5

Column: CAM4-13-e7187-s005.xlsx-Sheet1-Unnamed_4
Genes (17): BRIP1 CHEK1 DTL EXO1 FANCD2 FEN1 MSH6 PCNA POLD3 PRKDC RAD51AP1 RFC2 RFC3 RFC4 TIPIN TOPBP1 XRCC5

Column: CAM4-13-e7187-s005.xlsx-Sheet1-Unnamed_5
Genes (16): CDC6 FEN1 GINS2 GMNN MCM10 MCM2 MCM3 MCM4 MCM5 MCM6 MCM7 PCNA POLD3 RFC2 RFC3 RFC4

Column: CAM4-13-e7187-s005.xlsx-Sheet1-Unnamed_6
Genes (22): ATAD2 BRIP1 CHEK1 COX8A CSTF3 DDX21 DNMT1 E2F1 E2F2 EXO1 EZH2 FANCD2 HSPD1 NUP155 PCNA RFC2 RFC3 RFC4 SLBP SNRPB SNRPE TOPBP1

Column: CAM4-13-e7187-s005.xlsx-Sheet1-Unnamed_8
Genes (9): COX8A NUP155 RPL27 RPL32 RPL37 RPLP2 RPS18 RPS20 RPS7

Column: CAM4-13-e7187-s005.xlsx-Sheet1-Unnamed_9
Genes (18): BRIP1 DNMT1 DTL MPDU1 MRPL13 MRPL18 NUP155 PCNA PRKDC RARS2 RPL27 RPL32 RPL37 RPLP2 RPS18 RPS20 RPS7 SPC25

Column: CAM4-13-e7187-s005.xlsx-Sheet1-Unnamed_10
Genes (13): CSTF3 DDX21 NUP155 RPL27 RPL32 RPL37 RPLP2 RPS18 RPS20 RPS7 SLBP SNRPB SNRPE

Column: CAM4-13-e7187-s015.xlsx-Sheet1-Unnamed_0
Genes (50): BLM BOLA2B BUB1B CBX5 CDC25A CDCA5 CDK1 CDKN2D CENPK CENPN CEP152 CEP57 CSTF2T CSTF3 EXO1 FANCD2 GBA1 GMNN GORASP2 HAUS2 HMGB2 HNRNPA1 ITGB3BP KIF15 KIF23 MCM2 MCM3 MZT2A MZT2B NCAPG NCAPH2 NDC80 OIP5 PCNA POLD3 RACGAP1 RAD54L RANBP1 RFC3 RFC4 SLBP SPC25 SRSF1 SRSF2 TIPIN TK1 TUBA1B UBE2T WEE1 ZWINT

Column: CAM4-13-e7187-s007.xlsx-Sheet1-Unnamed_0
Genes (11): ATAD2 DTL FANCD2 MCM3 MCM4 MCM5 MCM6 MCM7 PRKDC RPS20 TK1
